Paper: PMC6927975
Source: Rummagene, which extracts columns of genes from supplementary tables. Genes are given as human symbols even where the study used another organism, and not in the table's order.

Column: 41598_2019_Article_56054.nxml--Gene_symbol; 41598_2019_Article_56054.nxml--Unnamed_5; 41598_2019_Article_56054.nxml--Day_0; 41598_2019_Article_56054.nxml--Day_0_14; 41598_2019_Article_56054.nxml--Unnamed_7; and 2 more
Caption: common reference genes, some are involved in the same pathway or cellular process (Table **4**)  Characteristics of reference genes and their corresponding primer18S rRNAACTBATP5BB2MCyC1EIF4A2GAPDHRPL13ASDHATOP1UBCYWHAZ
Genes (10): ACTB, ATP5F1B, B2M, EIF4A2, GAPDH, RPL13A, SDHA, TOP1, UBC, YWHAZ

Column: 41598_2019_Article_56054.nxml--Unnamed_2
Genes (5): ACTB, EIF4A2, TOP1, UBC, YWHAZ

Column: 41598_2019_Article_56054.nxml--Unnamed_3
Genes (7): ACTB, ATP5F1B, EIF4A2, SDHA, TOP1, UBC, YWHAZ

Column: 41598_2019_Article_56054.nxml--Unnamed_4
Genes (5): ATP5F1B, B2M, EIF4A2, TOP1, YWHAZ

Column: 41598_2019_Article_56054.nxml--Unnamed_6
Genes (5): ATP5F1B, EIF4A2, SDHA, UBC, YWHAZ
